Source: Rummagene, which extracts columns of genes from supplementary tables. Genes are given as human symbols even where the study used another organism, and not in the table's order.

Genes (49): MYL7 MRTFA COL10A1 ARMS2 MTERF4 COL11A2 SERPINA1 RAB28 MGMT SEMA3A FDPS ADAMTSL2 SMAD6 CCDC134 BMP2 VCAN RALGPS1 TBX18 MKX ZBTB38 MKNK2 STAG1 ADAMTS10 CPSF6 AOC1 AKR1C2 SPC24 R3HCC1L RGMB CCS ITIH1 LNPK HHIPL1 EFEMP1 TTLL5 ADAMTS14 LTBP1 CRPPA BCL11A ITGB5 MTMR11 HTRA3 SNAP47 ADAMTS17 WNT4 COL11A1 ZNF438 FTO LOXL1
Column: 41467_2022_29133_MOESM4_ESM.xlsx-Supp_Data_1-Unnamed_3
Caption: In a meta-analysis, we combined CTS GWAS results for 37.**1**  Supplementary Data 1-12

Genes (11): AEBP1 EFEMP1 LTBP1 TTLL5 R3HCC1L KALRN SERPINA1 ADAMTS17 SMAD6 ADAMTS10 THBS3
Column: 41467_2022_29133_MOESM4_ESM.xlsx-Supp_Data_3-Unnamed_4
Caption: In a meta-analysis, we combined CTS GWAS results for 37.**1**  Supplementary Data 1-12

Genes (15): CRPPA LNPK ADAMTS10 TTLL5 ADAMTS17 LTBP1 ITGB5 COL11A1 SMAD6 FDPS SERPINA1 MYL7 ADAMTS14 EFEMP1 R3HCC1L
Column: 41467_2022_29133_MOESM4_ESM.xlsx-Supp_Data_3-Unnamed_19
Caption: In a meta-analysis, we combined CTS GWAS results for 37.**1**  Supplementary Data 1-12

Genes (21): PBRM1 ADAMTS17 COL10A1 COL11A1 LOXL1 NEK4 MYL7 MTMR11 MTERF4 ITGB5 ADAMTS10 LTBP1 SERPINA1 SPCS1 PASK ITIH1 AKR1C2 FDPS VCAN GNL3 R3HCC1L
Column: 41467_2022_29133_MOESM4_ESM.xlsx-Supp_Data_4-Unnamed_6
Caption: In a meta-analysis, we combined CTS GWAS results for 37.**1**  Supplementary Data 1-12

Genes (35): ITIH3 CDC42 GNL3 LTBP1 PBRM1 ZNF438 AEBP1 MKX PASK MKNK2 ADAMTS14 RALGPS1 GLT8D1 RGMB ITIH1 R3HCC1L LOXL4 VCAN COL11A2 ARMS2 AOC1 CTSS SPCS1 COL10A1 SNAP47 GCK RXRB MRTFA PMM1 DSE NEK4 ZBTB38 LOXL1 RING1 LNPK
Column: 41467_2022_29133_MOESM4_ESM.xlsx-Supp_Data_5-Unnamed_6
Caption: In a meta-analysis, we combined CTS GWAS results for 37.**1**  Supplementary Data 1-12

Genes (91): LEP PVR RTN4R TMX3 DNAJB9 MGAT4B WFIKKN2 C1QTNF3 ENTPD5 MBD1 RPS3 PCDHGC3 RUFY1 SMPD1 NCMAP JAKMIP3 HSPA13 MET LMAN2 DEFA5 LEPR TPP1 CCN4 FAM3B TPST1 CDH3 TFRC LRIG3 PRSS27 GCK FABP3 CBS RARRES2 ATF6B ANGPTL1 IQCF1 CDHR3 HS6ST1 JPT1 CD14 NPW SIGLEC12 INHBB SLC35G2 MPZ LCAT RGMB HSPA5 TNFAIP6 SH2D1B PDCD6 CPN2 TNFRSF11B NAB1 IAPP RNF146 SCN2B COL10A1 COXFA4L3 GEM HTR7 GPC6 NAT1 TXNDC5 IL18R1 SORCS2 CLU TK2 HLA-G CTRB2 PTPRS FABP4 VTN SIGIRR MICOS10 LRIG1 GGH ADAM15 UGT1A6 RBL2 H6PD ISL1 CA4 ARFIP2 ITIH1 NPFF PSMD5 CCL15 PIM1 QPCTL EDIL3
Column: 41467_2022_29133_MOESM4_ESM.xlsx-Supp_Data_6-Unnamed_9
Caption: In a meta-analysis, we combined CTS GWAS results for 37.**1**  Supplementary Data 1-12

Genes (49): ADAMTS14 MTMR11 EFEMP1 AOC1 ADAMTS17 COL11A2 FTO ZNF438 SEMA3A MYL7 SMAD6 HHIPL1 STAG1 ARMS2 LTBP1 ITGB5 LNPK MKX MKNK2 R3HCC1L VCAN SNAP47 SPC24 ZBTB38 FDPS WNT4 MGMT MTERF4 ITIH1 ADAMTS10 CCS BCL11A RAB28 TBX18 RALGPS1 BMP2 ADAMTSL2 COL11A1 AKR1C2 HTRA3 SERPINA1 COL10A1 RGMB TTLL5 DOT1L CPSF6 CRPPA CCDC134 LOXL1
Column: 41467_2022_29133_MOESM4_ESM.xlsx-Supp_Data_7-Unnamed_2; 41467_2022_29133_MOESM4_ESM.xlsx-Supp_Data_9-Unnamed_2; 41467_2022_29133_MOESM4_ESM.xlsx-Supp_Data_10-Unnamed_2; 41467_2022_29133_MOESM4_ESM.xlsx-Supp_Data_11-Unnamed_2
Caption: In a meta-analysis, we combined CTS GWAS results for 37.**1**  Supplementary Data 1-12

Paper: PMC8948232
